Source: Rummagene, which extracts columns of genes from supplementary tables. Genes are given as human symbols even where the study used another organism, and not in the table's order.

Genes (12): DDR2 ERBB2 ERBB3 FGFR2 FLT3 KIT MET PDGFRA PDGFRB RET ROS1 SRC
Column: CPD-22-6935.nxml--Unnamed_0
Caption: **1**  Multi-target drugs whose polypharmacology is already being exploited in precision oncology or under clinical investigation. Oncology drugs from the FDA Table of Pharmacogenomic Biomarkers in Drug Labeling whose biomarkers are either approved or in clinical trials [38] with further information curated from the FDA drug labelling and from canSAR knowledgebase [48]ImatinibKITPDGFRAPDGFRBCrizotinibROS1METAfatinibHER2CeritinibDasatinibDDR2SRCErlotinibJAK2(V617F)HER3NilotinibPonatinibFLT3FGFR2RET

Genes (18): ABL1 ALK BRAF DPYD EGFR ERBB2 ESR1 F2 F5 G6PD IL2RA KIT KRAS MS4A1 PDGFRB PGR TPMT UGT1A1
Column: CPD-22-6935_SD1.xlsx-Table_S1-Unnamed_3
Caption: Supplementary material is available on the publishers Web site along with the published article

Paper: PMC5403974
